Paper: PMC7446964 (part 1 of 2)
Source: Rummagene, which extracts columns of genes from supplementary tables. Genes are given as human symbols even where the study used another organism, and not in the table's order.

Column: pone.0238254.s002.xlsx-Mock_A-Gene
Caption: been detected in the Mock data set. Interactant lists may be found in the **S1 Table**  Individual CLAMP-interactant lists and pairwise comparisons of alphaviral CLAMP-interactant list.(XLSX)  Click here for additional data file
Genes (191): PARK7, KRT74, S100A9, NUDT5, DNPH1, PGK1, CNPY2, EEF1A1, UCHL1, MYL6, KRT6C, KPLCE, PKP1, PRKCSH, KRT13, ACTA1, RPLP1, KRT8, PIKFYVE, CALM1, KRT9, KRT78, FTH1, KRT19, MAPK1IP1L, ATP5F1A, EIF4A1, TPI1, PRDX2, PRDX3, UBA1, CPPED1, UBB, TPM4, RPL8, CSTB, APOB, RPS12, CALML5, KRT14, TUBA1B, APOA1, MAT2A, KRT77, PPM1G, KRT79, CCT5, KRT6A, CBX1, WEE1, KRT72, RAI1, KRT1, SERPINB3, FABP5, SHMT2, KRT20, KHSRP, GLO1, LDHB, LSM5, RPS28, HPRT1, KRT4, FLG, CCT4, PPIA, KRT15, KRT16, P4HB, HSPB1, TAGLN2, TPM3, KRT17, GAA, TBCA, AGL, RPS8, EIF6, RPL13, STMN1, PRDX1, ALDOA, LDHA, HSPA5, SERPINB12, C3, GAPDH, EEF1D, HSP90AB1, APRT, CCT8, JUP, NASP, RPLP2, RPL13A, AZGP1, S100A8, ATP5F1B, PFDN4, KRT73, LSM3, HSP90AA1, AHCY, HSPA2, CCT2, HNRNPM, FSCN1, KRT5, ACTG2, RPL18, RPL27A, ANP32A, KRT76, MIF, ATP5F1D, GC, MAT2B, EEF1B2, ANXA2, COPRS, EIF5A, RPL11, KRT23, HSP90B1, LYZ, KRT12, HSPA1L, RPL7A, ACTA2, CBR3, KRT6B, HRNR, MTPN, LDHC, EEF1G, KRT7, RACK1, DCD, DFFA, KRT75, ARG1, TXN, KRT71, KRT3, CFL1, S100A7, CARHSP1, KRT2, GSTP1, CCT3, YWHAE, TUBB, LSM8, SBSN, GLRX5, PKM, MYH4, ACP1, FLG2, NME1, NPM3, A2M, TARS1, TRIM28, PCNA, C1QBP, PIP, FASN, HSPD1, RPL14, KRT80, HSPA8, KRT10, GOT1, RANBP1, ACTB, DSG1, ALB, HSPA1A, NME2, ENO1, EEF2, PFN1, DSP, RPL4, PRDX4, ACTC1, LGALS7, GSR, BOLA2

Column: pone.0238254.s002.xlsx-SINV_A-Gene
Genes (588): SLC25A6, CALR, OXCT1, TUBB2B, EPDR1, PRDX1, TUBB, ACBD7, RPS18, ADI1, ACAT1, WBP2, ETHE1, TOR1AIP1, PPM1G, ATP5F1C, DDB1, UBXN7, CRYZ, RPS14, LGALS3BP, SETD7, GSR, PEX19, RPS8, GLRX5, PFN1, TUBA1B, KRT15, JUP, SH3BGRL, PTK7, RCN1, UBQLN1, PRDX3, PSMB1, DBI, KRT13, MDFIC, KRT73, SNRPF, YWHAB, NAXE, EEF1D, ANXA5, NAP1L1, SRP68, CTSZ, YWHAE, MAT2A, PSMD2, CCT7, CBR1, EIF6, HADHB, HSPA6, SCPEP1, SLC25A11, ANP32E, POLR2H, PKM, LDHB, PRDX2, SGTA, FAH, DPH3, TPI1, RPLP0, MAT2B, GOT1, SFN, IDI1, RAB2A, SSBP1, HADH, GLB1, CFL1, PDIA4, HSPE1, ATP5PD, YWHAH, PHB2, SSU72, SUB1, MCCC2, RPL22, NDUFV2, PGM3, PPIF, UBQLN4, RABIF, RPL12, EIF2S1, ETFA, STIP1, HNRNPDL, TGM3, CTU1, GPX1, ERP44, CCT5, TCP1, CLPP, RPL27, TXN, ASF1A, NUDT5, LDHA, C1QBP, HNRNPA2B1, OTUB1, WDR1, PRPS1, ATP1A1, PEA15, UBB, HMGB2, KPNB1, AKR1A1, ALDH2, HSPA4L, PRDX4, TIPIN, SCAND1, FKBP4, ACLY, MDH1, TPM4, ELOC, LAGE3, XRCC6, KRT8, TUBA1A, YWHAZ, RPLP2, EIF5A, KRT3, HSPA1L, CS, BLK, TUBA4B, CCDC124, ECH1, KRT10, DUT, SDF2L1, HEBP2, NASP, CBX1, HADHA, FLNC, MAPK1IP1L, KRT79, TARS1, COA4, SERPINC1, EIF4A1, PSMD4, YWHAG, TUBA4A, POTEF, LXN, ENO1, LZTFL1, AIF1L, RPL24, GLOD4, CNPY2, SHMT2, ALDH7A1, ME2, EIF1AY, PSMA4, HSD17B4, ATP5F1A, TKT, NDUFS3, SUMO3, LTA4H, SERPINB6, SPAG9, GPI, ACTA2, RPS21, NIF3L1, TPD52L2, GAA, HSPA9, PCMT1, MESD, SRSF2, UBA1, TRIM28, ACTN4, SCRN1, MTURN, ACTBL2, SGSH, ACTG2, RPE, NACA, DCTPP1, ERP29, NCS1, GGCT, CABLES2, SNRPD3, PARK7, CRK, AK2, IDH3A, DNPH1, ENO3, TPP2, GSTP1, HACD3, FSCN1, HPRT1, GLUL, PSMD3, BOLA2, MPST, TUBB3, CMPK1, SDHA, SEC24B, AKR1B1, APMAP, UQCRH, NXN, KRT78, PKIG, SETSIP, ABRACL, KRT6B, KRT76, ACYP1, ETFB, GOT2, PHB1, SFPQ, NOP56, NUTF2, SND1, PAIP2, PEPD, SFXN1, DSP, TUFM, RCN2, NT5DC1, PPA1, TIMM8A, NUDCD2, PSMD12, PSMA6, GGH, CLNS1A, CTPS1, LTF, MBLAC1, NDUFAB1, PDXK, PSMB4, PNP, RPSA, H1-2, CPPED1, COX4I1, KRT5, DSG1, BANF1, NPEPPS, PRMT1, UBQLN2, HDDC2, FLG2, PSMA5, HSPA2, PPP2R1A, AHCY, DDT, LETM1, COX17, NIPSNAP3A, ALB, PAFAH1B3, ECI1, CCT4, MTPN, FDX1, ACTB, DLST, PRKCSH, PFDN4, TBCA, ALDH9A1, DCXR, PGLS, ALDOA, FABP5, TRAP1, PPP1R14B, ATP5F1D, YWHAQ, PGM2, KRT75, LSM5, LAMP1, PFDN5, PDHB, DDX39A, KHSRP, CUTA, TIMM8B, TIMM13, EEF1G, TIMCC, TMSB15A, PRDX6, TPT1, KRT6A, RAB11A, DYNLRB2, COPRS, ARL2BP, HSPA5, POLE3, TBCB, KRT80, ACTC1, ARCN1, CTSC, RAB14, PPIL1, ISYNA1, PREP, PFAS, HSPA1A, CCT8, FKBP9, MIF, PYGL, HNRNPA1, NUCLEOLIN, HSPA8, PSMD9, PGRMC1, GLUD1, HSPA4, GID8, PRMT5, KRT9, ACADM, RAD23B, SELENBP1, GDI1, VARS1, PCNA, SRI, EEF1A1, RUVBL1, SH3BGRL3, KRT19, DDOST, P4HB, TXNRD1, PSMB6, LDHAL6B, ACADS, NSFL1C, RGS10, ADK, EIF4H, RPL14, UCHL3, HNRNPH1, CANX, TUBB6, A2M, GPRC6A, TUBA8, PSMB3, PSMA1, MGST3, BOD1L1, VCP, APRT, CHCHD4, DFFA, MDH2, PSMA7, EEF2, KRT4, TUBB2A, RPL4, CSTB, LSM8, PPP2CB, AIFM1, SCAMP3, CTSB, ISOC2, PHPT1, MYDGF, ATP5F1B, ASRGL1, KRT1, KRT17, PDHA1, CYCS, MARCKSL1, S100A9, CDC42BPB, GART, MYL12B, PPIA, ARSA, CARHSP1, ACTA1, TUBB4B, PARP1, LSM2, XRCC5, HSPA1B, OLA1, APEH, ATP5PO, PPAT, MOCS2, EMD, TUBB4A, PRDX5, GON7, PPP5C, TXNDC5, RHOA, DLD, PCBP2, ZNF428, TFAM, CCT2, PCBD1, MTHFD1, HSPH1, FLNA, RPL8, HUWE1, HRNR, PSMB2, BBLN, KRT7, COA7, LRPAP1, NAP1L4, HNRNPK, MYL6, SBSN, KRT16, NDUFS1, PDIA3, TAGLN2, PSMA2, PPIB, PSMB5, HINT2, SSB, RPN1, CACYBP, DCD, TALDO1, LGALS1, DNASE2, TPM3, UCHL1, NUDC, RACK1, ST13, ARHGDIA, ANXA2, ADRM1, IMPDH2, CTSD, NENF, SYAP1, ATP2B1, PGAM1, UGGT1, KRT14, SOD1, CCT3, HNRNPAB, JPT2, RAB8A, TUBB8, RAC2, RBM3, RPL29, ACO1, PCBP1, RPS12, KRT6C, PSMD11, FH, CA2, DLAT, RANBP1, HNRNPU, AKAP12, RAD23A, PTBP1, HSP90AA1, EIF2S3, ACOT7, NFU1, SOD2, ACO2, UBA2, KRT35, ACTG1, COG8, CKB, LSM3, TUBA1C, HNRNPC, ADSL, ANP32B, SLC25A5, GANAB, SLC25A3, YAP1, NME1, ANP32A, GLO1, OAT, SPRR2E, FTH1, TOMM22, SKP1, ISCA2, DDAH1, PYGB, STMN1, GAPDH, PGK1, FKBP1A, HSP90AB1, PAFAH1B2, VDAC2, P3H1, ALCAM, KPRP, UQCRC1, RAN, SAE1, FKBP10, SARNP, LAP3, IMPA1, PSAT1, PSMA3, PSMC2, EEF1B2, LAMTOR5, GSTO1, PFDN2, HNRNPM, AARS2, GSS, HNRNPD, CDKN2A, HSPD1, MYG1, MARCKS, CD276, PHGDH, KRT2, MRI1, VIM, COLGALT1, PSMB7, LZIC, COX5A, PPP1R2, BKGD, PDIA6, HSP90B1, TAF10

Column: pone.0238254.s002.xlsx-CHIKV_A-Gene
Genes (665): PRKCSH, PFAS, ANXA2, XTBD1, CLIC1, STIP1, GART, PPP1R14B, TUBB6, ATP5F1D, SFPQ, CUTA, HK1, KRT73, EDF1, PRDX4, NUTF2, NDUFV2, ATP2A2, PYGL, USP14, CUEDC2, ANP32A, NT5DC1, YWHAZ, PFDN2, ADK, RAD23B, BPNT1, NASP, NCAM1, APEH, SEC24B, ATP5F1A, HUWE1, RCN2, PRMT5, PKIG, FAH, PRKAR2A, ACTN4, SDHA, PYGB, PHB2, IARS2, KRT6A, PPP5C, S100A11, UBQLN4, YWHAG, CCT8, UBQLN1, CLNS1A, PRDX3, GEMIN6, PDHA1, S100A8, HLA-A, ADH5, HSPA1L, RPSA, TUBA3C, PSMA6, PSMB4, POFUT1, PRPS2, PBDC1, PSMB6, ENO1, EPB41L2, JPT2, PMPCA, RHOC, ACLY, TFG, RACK1, GPI, ISCA2, UBXN7, MCM3, KPRP, HADHB, PSMA3, TBC1D10B, RPE, RPIA, TUBB2B, TPT1, GSR, PSMC2, HSPA2, DDI2, SUGT1, EPDR1, IDH3A, KRT7, RAB5C, UBE2V1, GDI2, H1-4, PSMA1, EEF1A1, ACO2, DIABLO, SOD1, CFL1, SUB1, LTA4H, PEX19, ALDH1B1, PSMD2, TXNDC17, YWHAB, MAPK1IP1L, KRT76, NUDC, PAXX, ISYNA1, PARK7, HTRA3, RPLP2, JUP, TAGLN2, SPRYD4, GNPDA1, SSB, KRT17, PRDX2, ALDOC, KRT75, PDIA4, MPST, DUT, CKB, GLRX5, TPM4, AKR1B1, TALDO1, PPIF, AKR1A1, KRT79, H1-2, ACTG2, ATP5F1B, SNRPF, OLA1, CMPK1, PSAP, POLR2H, CYCS, FH, PCNA, HSPD1, GSTP1, LSM5, TRAP1, PNP, TUBB3, CBX3, UGGT1, KHSRP, NENF, RPL7, PSMA5, FKBP1A, HNRNPDL, NUDT5, AK2, NME2, RAD23A, PARP1, EEF1B2, GOT2, CLTA, GDI1, ACOT7, CCT4, VIM, SBSN, CCT2, PPA1, HLA-B, ACTC1, PGM2, PGAM1, ETFA, FLNC, CSTB, HSPA8, AAMP, ATIC, KRT8, ALDH2, PHGDH, PSMA4, DCTPP1, HIBADH, PTER, EMC2, PSMD9, PCBP2, COX17, DLAT, MOCS2, ADRM1, EZR, KRT4, TPI1, ACTA2, GSS, HPRT1, PSMB7, RNPEP, CNPY2, MYL12B, SKP1, ARL2BP, S100A9, HSPA4, EIF4H, BLVRB, HEBP2, WDR77, EIF5A, HDDC2, TPM3, SHMT2, XRCC5, GAPDH, MAT2A, PPIA, PGRMC1, HADH, PGLS, MARCKSL1, RANBP1, RPL6, LGALS1, RANBP3, SGTA, POTEJ, KRT5, BKGD, LRPPRC, YWHAH, IDI1, CDKN2A, SH3BGRL, MCM2, PSMD12, TOMM22, NDUFA2, TFAM, ALDH7A1, RBM8A, SDF2L1, CALM1, PDIA3, ALDOA, UCHL3, PSMC3, LZTFL1, LSM8, TUBB4A, MDFIC, PSMD3, CS, PCBP1, PEA15, HNRNPD, UBA3, KRT15, KRT1, EIF4A3, NPEPPS, LPCAT1, PPAT, SERPINB6, BTF3, GANAB, NDUFA5, HNRNPA2B1, CLPP, RPS12, PDCD5, FDX1, DFFA, MAP4, RBBP7, LAP3, HNRNPAB, KRT6C, ECHS1, ANP32E, SYAP1, SRI, PDIA6, GLOD4, THOP1, HNRNPU, KRT74, LRRFIP2, RAB11A, EEF1G, EEF2, TBCB, EEF1D, HSPH1, DHX9, IGF2R, UQCRC1, MDH2, CDC37, FTH1, PFN1, ASRGL1, PREP, FXN, DDB1, EIF2S3, NDRG1, ADSS2, DNPH1, KRT16, ECH1, PFDN1, FLNA, TUBA1C, PGM3, ANP32B, KRT2, PAIP2, CRYGD, LDHB, GOT1, ACP1, TUBB, EIF1AY, PPM1G, PSMA7, SETSIP, POTEF, PKM, ACO1, PSMB5, BBLN, FLG2, HSD17B10, PIN1, RPS8, DPH3, NDUFAB1, IMPDH2, NACA, ATP5PD, NME1, GSTO1, DNASE2, SH3GL1, ECI1, COX5A, HRNR, PA2G4, SETD7, TGM3, FIS1, DSG1, OAT, FKBP4, GMPS, CCT5, SERPINC1, SUCLG2, IMPA1, PAFAH1B3, TPP2, ACAT1, DBI, GFAP, ALDH9A1, YBX1, HSPA1B, CPVL, FKBP9, CANX, VARS1, EIF4EBP1, PPP2R1A, YWHAE, RABIF, PCBD1, HSPE1, AKAP12, SRP9, KRT13, ERP44, HSP90AA1, LETM1, EIF2S1, SNRPD3, CDC42, TXNDC12, UBQLN2, SNX2, PMPCB, UBA1, PPIL1, SLC25A4, ALB, GLUD1, ATP1A1, CA8, SUMO1, ACTG1, PRDX5, SPC24, RPL22, HSP90AB1, CCT3, STX7, MAT2B, CLTC, RPL4, HSPA5, NDUFV1, KRT24, TAX1BP3, APRT, BOLA2, TCP1, KRT78, ACTA1, SEL1L, DDAH1, SLC1A5, MTPN, GLUL, VPS29, PSMA2, SOD2, FKBP10, TKT, A2M, VAT1, RPL14, BANF1, EIF4A1, POLE3, DDOST, NAXE, PHPT1, TUBB8, NPM1, SH3BGRL3, CACYBP, KIF5B, ELAVL1, CRK, RPS21, KRT72, FABP5, TIPIN, MYG1, PGM1, UBB, PTBP1, SLC25A11, TIMM8B, NUCLEOLIN, HNRNPA1, PSMB1, SLC25A6, SF3B3, NSFL1C, COA4, LGALS3BP, PDHB, TUBA3E, TRIM28, HNRNPM, HNRNPC, PLOD2, FLNB, PCMT1, GAA, UAP1, TMSB15A, RGS10, HSPA1A, KRT6B, KRT9, KRT71, ARF4, STMN1, SERPINH1, ST13, LDHA, CTSB, EIF6, LAMP1, CSTA, NFU1, TUBB2A, EEF1A2, PEPD, HYOU1, LZIC, TXNDC5, ADI1, CHCHD4, NAE1, HINT1, CBR1, IDH1, PSAT1, GGH, MYL6, TIMM8A, NAP1L4, UQCRC2, LSM2, FKBP2, VDAC2, SCAND1, PFN2, MRFAP1, LSM6, BLVRA, TUBB4B, G6PD, PTGES3, RPS14, KRT19, TPD52L2, KPNB1, LDHAL6B, ACADM, TXN, DDX39B, ETFB, NUDCD2, NDUFS1, MYDGF, B2M, TBCA, PRDX1, KRT10, HNRNPK, FSCN1, AHCY, TRMT112, GATD3, CA2, PGK1, SSBP1, XPNPEP1, TUBA8, PSMB2, ACYP1, NIT2, GGCT, MDH1, EPB41L3, GPX1, RPL5, UBA2, CAPNS1, C1QBP, MIF, UQCRH, DLD, RPN1, PFDN5, PSMB3, ACTB, KRT20, CPPED1, CALR, DDT, HSD17B4, CAD, PFKL, BCAT1, SLC25A3, STRAP, POTEI, VCP, ELOC, TUBA1B, YWHAQ, CTSD, PDLIM1, ARHGDIA, KCTD12, HACD3, TIMM13, SLC25A5, VBP1, COMT, PPP1R2, MBLAC1, CTSC, TAF10, P4HB, PCNP, HINT2, MTURN, TUFM, NAP1L1, SCRN1, STUB1, ANXA5, PHB1, PSMD11, CCT7, HSPA9, MTHFD1, HSP90B1, PAIP2B, ATP5PO, MARCKS, TARS1, XRCC6, ZNF428, PAFAH1B2, RPS18, RAN, HSPA6, LXN, KRT14, LSM3, COPRS, OTUB1, BOD1L1, GRPEL1, RBM3, LAMTOR5, DBNL, UCHL1, RAC2, CCT6A, PRDX6, COA7, PEBP1, SAE1, CARHSP1, DSP, GON7, POTEE, PDXK, GLO1, CNBP, AIFM1, ELOB, ACAT2, KRT3, MT-CO2, ABRACL, SNRPD1, HADHA, TUBA1A, RAB8A, PPIB, RPL29, HCFC1

Column: pone.0238254.s002.xlsx-VEE_A-Gene
Genes (376): LSM5, ASRGL1, TPM3, COX5A, LSM8, RPE, HSPA8, SRI, DSG1, PARK7, AK6, GID8, CLNS1A, PAIP2B, HNRNPA1, PITX3, ABRACL, HNRNPK, SH3BGRL, KRT1, CNPY2, SLC25A11, EEF1D, CYCS, RAD23B, MBLAC1, CFL1, EIF6, KRT2, PPP1R11, NAP1L4, PRDX6, ANP32E, STMN1, MDH2, HSPA6, HSP90B1, UBQLN1, RPS28, UBQLN2, UBXN7, MAPK1IP1L, LGALS1, MRFAP1, EMD, GSR, NUTF2, MYDGF, EIF5A, SETD7, LAMP1, CCS, CALR, FKBP9, ANXA2, SOD2, ACO2, HSPA5, CSTB, HSP90AB1, PEPD, ATP5F1B, YWHAH, RANBP1, PDIA4, TUBB4A, YWHAG, TMSB15A, TUBB, PCBD1, GLRX5, MYL12B, PAFAH1B2, SCAND1, FLNA, C1QBP, PRDX2, CRK, TXNRD1, FKBP10, PFDN5, ZPR1, GOT1, ALB, DDT, SGSH, CTSZ, PHB1, ADPRS, FIS1, CARHSP1, ZNF428, APRT, NUDT5, KRT6A, CTSB, PTMA, FLNC, CTTN, IDI1, PPP1R14B, PPIL1, DPH3, KRT17, SFPQ, PAXX, POLR2M, S100A9, LDHA, SERPINB6, GPX1, SSB, UBQLN4, MTPN, FKBP4, PKIG, PAFAH1B3, YWHAZ, MARCKS, CUEDC2, NDUFAB1, LDHB, MARCKSL1, HNRNPAB, TFG, LZIC, PFDN2, PPP1R2, VBP1, HSPA2, TKT, ARHGDIA, ISYNA1, FKBP7, P3H1, HNRNPDL, PEF1, BKGD, TAF10, CDKN2C, KRT13, YWHAE, PDIA6, NME1, ETFB, HNRNPA2B1, TXN, KRT19, PSMB6, POTEJ, SHMT2, PRKCSH, STX7, NUCKS1, PSMA5, BCAT1, TRIM28, SYAP1, ENO1, POTEI, MDFIC, S100A11, ADI1, HSPE1, LETM1, EIF4H, EEF1A1, KRT8, GLOD4, CALM1, LSM3, RPS21, DCD, CPPED1, ANXA5, TUBA1B, ALDOA, PCNA, PDXK, PTMS, CDKN2A, RPLP2, TSLIG1, PSME2, TXNDC5, PSAT1, DDAH1, PSME1, EEF2, SERPINC1, PFDN4, PCMT1, CBX3, DFFA, MYG1, CMPK1, TIMM13, KRT14, RABIF, SUOX, TPD52L2, HLA-A, EIF4EBP1, PSMA7, MAP4, SFN, ERO1A, HSPA9, RBM8A, CHCHD5, KRT76, TPT1, ATP5PD, MAN2B1, KRT3, KRT16, LAMTOR5, ARL2BP, NUCLEOLIN, UQCRH, CNBP, ATOX1, TUBB4B, KRT10, FKBP1A, KHSRP, GOT2, CTSC, CUTA, COX17, DOHH, PSMA3, MAPRE1, COA7, TPM4, HSPA1A, TIPIN, FABP5, KRT77, UBE2V1, PRDX1, HPRT1, ATP5F1D, SKP1, VIM, DUT, BOD1, POTEF, PGAM1, NASP, PPM1G, JPT2, GGCT, KRT4, FDX1, NAXE, AKR1B1, DNPH1, TIMM8A, HDDC3, TBCA, RGS10, COX6B1, ATP5F1A, HSPA1B, UCHL3, MPST, ELOC, PCBP2, PRDX3, ST13, ACTB, CHCHD4, PEBP1, PHPT1, ISCA2, NFU1, BORCS7, PEA15, TIMM8B, HEBP2, ADRM1, SUMO2, PEX19, TUBB8, COPZ1, COA4, DCTPP1, KRT79, FTH1, CD2BP2, CHCHD3, HMGB2, AAMP, PTS, UBL7, LZTFL1, CRYGD, HSPA1L, HSPD1, MAT2A, NDUFA5, KRT9, SSBP1, VCP, PGK1, SNAP23, LSM2, SETSIP, TAGLN2, MOCS2, KRT5, PFN1, CAPNS1, DNASE2, NCS1, PDIA3, TIMCC, KRT6B, SOD1, FTL, ANP32A, PGLS, RAD23A, EPDR1, ASF1A, SARNP, SSNA1, GLO1, CANX, ECH1, NUDC, PSMB5, KRT15, P4HB, HNRNPD, NACA, GAA, TALDO1, SBSN, COPRS, POTEE, GGH, KRT6C, HSP90AA1, GSTP1, AK2, POLE3, PAIP2, GON7, CKB, YWHAQ, GNS, TPI1, BANF1, EEF1B2, SH3BGRL3, UBA1, YWHAB, LAMP2, FUBP1, PKM, CTSD, CCDC43, KRT7, UBB, LSM7, MDH1, GAPDH, PREP, MYL6, MIF, PPA1, CALU, SGTA, PPIA

Column: pone.0238254.s002.xlsx-Mock_B-Gene
Genes (440): RAC3, MYL12B, HNRNPA1, EIF3B, CDV3, GLO1, GLUL, SSNA1, SLC25A5, COX19, YWHAB, MYH14, DSC1, TPD52L2, KRT6B, EIF4B, TXN, ECM1, TIMM13, CTSB, UQCRC1, CASP3, GFER, UQCRC2, SRSF3, KRT76, MARCKS, DFFA, RPL22, COA7, TAGLN2, PSMB1, HNRNPDL, FAS, DR1, PLS3, PGRMC1, ATP6V1G1, TUBA1B, PLIN3, JPT2, HCFC1, KRT8, PAFAH1B3, NACA, SNRPF, JPT1, PPP1R2, HSPA1A, PIGR, GCSH, YWHAG, COA6, VAPB, NDUFV2, PSME3, GSTP1, LYZ, RAB15, S100A9, RPS20, PSMA3, EIF5A, CFL1, STIP1, IL36G, NPM1, RPS5, MAP4, ARF4, CACYBP, KRT17, NASP, SRSF1, PCBP1, DLD, RBX1, TCEAL5, CBX5, KHSRP, SPRR2A, PIH1D1, SERPINB12, PKP1, OTUB1, CDC42, KRT77, TBC1D10B, FUS, PSMA7, AKAP12, HNRNPD, NHERF1, PDCD5, TRAP1, COX4I1, SLC25A6, MRPL58, INIP, HSPE1, CAPRIN1, TUBB4B, TPM3, CSTB, TPM4, ACTC1, SRRM3, CHCHD4, PEX14, TBCA, TPI1, ATP5PD, CCT7, RPL8, ACTG2, SGSH, PSMB3, ACP1, EIF2S1, SH3BGRL, RPS4X, PCMT1, EMD, VCP, BLOC1S2, DSP, ANP32E, EEF1B2, SF3B5, CNPY2, ATP5PF, TIMM8A, RAD23B, NDUFS8, PRDX2, KRT15, S100A11, JCHAIN, MEA1, ENO1, GNAI2, SAP30BP, YWHAH, CSTF2, SNAP23, STMN1, MARCKSL1, SRP9, ALAD, SSB, CYCS, MRPL49, LUC7L2, DNASE2, NME2, FABP5, CAST, LETM1, PFN2, COX5B, PDLIM1, SBSN, NME1, GAPDH, CASP14, DCD, GGCT, PCBP2, PCBD1, EIF3J, ANXA2, EEF1A1, MAPK1IP1L, KRT73, CALM1, KRT6A, COX17, TUBB8, UBA1, SSBP1, KRT20, CCS, NTMT1, MCRIP1, DDRGK1, PPP1R14B, HSP90B1, EEF2, DSG1, LMNA, AZGP1, JUP, PSMA5, NDUFB9, HNRNPA2B1, C12orf57, ACAT1, ACTB, HNRNPAB, PHGDH, H4C1, H1-2, ACTA2, COA4, SNRPD3, BOLA2, HSPA9, CCT4, MCM6, GLRX5, TGM3, KPRP, RPL29, RAN, UBE2S, PSMA1, IGF2R, KRT5, CDC37, DRAP1, KRT78, GON7, CMPK1, SSU72, PTGES3, S100A8, RPL23A, RNH1, TIMM8B, CHCHD2, RPS28, ENSA, CST6, RPLP2, CARHSP1, PRDX4, FASN, CPPED1, FSTL1, PAXX, SNAPIN, SOD2, NDUFS6, UCHL1, BACC1, TMA7, DBNL, RHOC, RAC2, RPL12, DEK, UBE2N, SNRPD2, SNRPA1, PFDN2, SPRR1B, COX6B1, CCT3, KRT16, KRT72, RNF7, TXNDC17, KRT3, NUCLEOLIN, MRPL41, S100A7, KRT1, SERBP1, ISCU, PFDN6, GSR, PSMB6, PSMB5, PFDN1, ADRM1, TMPO, PKM, MYL6, STK26, VDAC2, KRT18, NIPSNAP3A, KRT4, HSP90AB1, KRT2, RAC1, DEFA1, UBE2C, HSPA2, RPLP1, CNBP, KRT80, PSMB4, DPH3, TXNDC5, PSMA6, EDF1, KRT74, LSM7, POF1B, HSD17B4, EIF5, YWHAZ, TMSB15A, CALML5, NFU1, YWHAQ, LAMP1, CMC1, LACRT, CKB, SOD1, NUDCD2, PEA15, TRIM28, KRT79, ATP5F1A, ASRGL1, ATP5PO, KRT14, S100P, HNRNPK, FLG2, KRT6C, RPL7A, MRPL12, TUBB, ACTA1, UFM1, ALYREF, PSMB2, USP14, RPS21, EEF1D, CAPZA2, IMPDH2, SFPQ, CCT8, PSMD4, BASP1, HDGF, LDHA, PRDX6, RPS12, RPS3, CTSD, TUBB2B, SGTA, PRDX1, RTN4, KRT23, HNRNPH1, STOML2, B2M, YWHAE, DNAJB6, RBM8A, GRPEL1, UBB, SF1, HSPA8, CD99, KRT10, NUDT5, PGRMC2, COX5A, EPDR1, PPIA, ISYNA1, SFN, S100A10, NEFH, TUBB4A, PABPN1, PPP1R14C, UBQLN2, KPLCE, PCNP, LAMTOR5, EEF1G, YBX1, FUBP1, NDUFA12, FLG, ARPC5, KRT75, PPM1G, PSMB7, PARK7, HPRT1, SLC39A10, ALB, RPL14, P4HB, PPA1, ALDOA, CBX3, NDUFA5, HSP90AA1, MTPN, GNG10, GAA, TRMT112, LGALS1, LSM3, KRT13, CCT5, DYNLRB2, DCTPP1, KRT9, RPS8, RACK1, TGM1, PSMA4, RANBP1, ZNF428, FLYWCH2, HSPA5, NDUFV3, MIF, GATC, HINT1, MDH2, CDK1, TXNDC12, CTTN, POLR2I, SERPINB3, NDUFS4, KRT19, ATP1A1, PSMA2, CCDC50, EIF4A1, PTMA, PAICS, DUT, VBP1, HSPD1, DDX39A

Column: pone.0238254.s002.xlsx-SINV_B-Gene
Genes (1534): EIF4G1, SLC25A11, HNRNPK, FDX1, FAM50A, ARFGAP2, TXLNA, FAM168B, AK4, MRI1, GCSH, HNRNPUL2, SAR1A, SH3GLB1, BLOC1S6, ARPC5L, PCBD1, EIF2S3, CKB, POLR2M, TUBB, TRAPPC3, MTHFD1L, KCTD12, CYCS, ENO2, PDCL, TOM1L2, HNRNPA3, FAM114A1, CSDE1, RAC2, AHCYL1, ATP1B3, SUB1, HUWE1, CADM1, SLIRP, IDH3A, TRIR, ATP1A1, ATP6V1A, EIF5A, EIF4B, BCL2L11, GAPDH, TFAM, CCDC47, IRF2BP2, HDAC2, YWHAG, COPS9, SOD2, KHDRBS1, HNRNPL, RPL23A, PHACTR4, GABPA, OTUD5, VAPA, SHTN1, FABP5, NUP58, HNRNPD, HGH1, PCBD2, SUCLG1, PPM1A, SZRD1, ANP32B, RPL3, ALDH9A1, ALB, ZYX, TARDBP, ATP5PD, RPA3, ISCU, ZC3H15, WDR97, UBE2I, STX7, TCP1, COA6, NEDD8, SOX3, ATP6V1F, BUB3, FYN, NTPCR, LSM8, HTATSF1, ADO, ACADVL, CAPZA1, PHB2, SLC3A2, IGF2R, RHOA, NECTIN2, DR1, CYRIB, LRRC47, PRDX4, ILF3, NDUFAF2, CDH2, CLTB, HSPA8, STMN1, VAMP2, NUDT9, PAICS, RPS4X, MOCS2, EIF4A3, XRCC6, CHCHD5, PAIP2, LSM2, NT5C3B, PPP1R12A, SNRPB, MTHFD1, STX8, CSNK1A1, NECAP2, MANF, ACTBL2, CLINT1, GOLM1, ISYNA1, NELFA, PPP1CA, EEF2, CAB39, HMGB1, QKI, BPNT1, EIF3I, TTC1, ANXA2, HACD3, PPP1R12C, ETFA, NDUFA5, MYL6B, C4orf46, ARFIP2, NOTCH3, NELFE, COLGALT1, KRT79, EEF1G, VPS37C, VPS26A, GTF2A2, RPS17, NDRG1, VTI1A, SLC12A2, SERPINH1, ASRGL1, TSR2, PYGO2, ALDOA, KLC1, TCEA1, STIP1, POLR1C, TUBA3C, NFU1, LRRFIP1, B2M, ALDH5A1, UBE2H, C9orf78, CUTA, EMD, PGLS, TADA3, PPIA, PUS7, TTLL12, AHNAK, UBXN1, NFYB, H4C1, AIRIM, SF3B1, PPP6C, SNX27, NDUFV2, RFC4, TPD52L2, CDK5, NDRG2, PITPNB, POLR1D, ANP32A, COMMD6, PQBP1, ILKAP, NAP1L1, ATAD3B, NCAM1, UBTD2, BORCS5, MYL6, PNPO, LSM7, ARID1B, ATP5PF, TRAFD1, TPD52L1, ACIN1, TIMM10, AIFM1, THUMPD1, UBQLN2, XRCC4, VTI1B, DLG1, SP1, HINT1, OLA1, CLIC1, DNAJB1, RPL8, RAB11A, ATF2, BORCS7, RBX1, GNPDA1, SNRPG, ZNRF2, RANBP3, TBCA, PSMB7, UQCRC2, UBE2C, EEF1B2, CHORDC1, LGALS3BP, DDX39B, NIPSNAP3A, MBLAC1, DBNL, SKP1, GSTZ1, VPS28, POLR2J, SEC24C, NUDC, IRF2BP1, SHMT2, PRKCSH, TUBB2B, ACP1, SS18L1, SETD7, SNRPF, NAPG, MCM4, HAX1, FTO, CRCP, ACTA2, PAFAH1B3, CCDC32, COX5A, FKBP7, CARHSP1, KGD4, UBE2A, HSPA4L, CD276, SPINDOC, AGPS, TSNAX, PYGO1, RPS3A, LRRFIP2, HNRNPF, RILPL1, ARF3, PAWR, OTUD6B, PSMC2, AIP, HDDC2, BAG4, HAT1, AVEN, TAGLN2, FASN, CREB1, MPST, AKR1A1, CCDC9, BLOC1S2, CXorf38, NAE1, MIEF1, ADI1, RAB1A, NDUFB10, HNRNPA2B1, HSPA1B, IPO7, CTSC, BCAT2, OCIAD1, COA4, BCL10, NOL3, GSTO1, GRB2, UNCX, GLOD4, GNB1, USF1, AK2, ATP2B1, GLRX3, UBA1, HSP90B1, PARK7, PABPN1, SET, HSPA5, SRRT, EIF5, SSNA1, COMMD9, IDH3B, CCDC97, SPAG9, CAND1, LUC7L, CNPY2, TSC22D2, NCAPG, XPO1, TMA7, AMPH, FBN2, RNPEP, TNPO1, ILF2, HSPE1, DPYSL2, MAN2B1, PAFAH1B2, VMA22, ZWINT, RTN3, MAP1B, SCPEP1, UBR7, PDIA3, SCAMP3, CDK1, H2BC12, PMPCB, WASF3, FKBP10, BACC1, COQ5, BAG3, ACTR2, PGK1, RNASEH2C, HSPA1A, PDCD4, PDLIM1, EIF6, CALD1, HDGFL2, KXD1, BLK, PSMB1, TSSC4, ERICH1, GPR156, MIF, TMSB15A, PCNP, DHX9, PYCR2, SAE1, RAB10, COPG1, GFM1, CALR, PEX5, FSTL1, RFC3, CIB1, COPS8, DSTN, FARSA, POLE4, PTBP3, PRPSAP2, BRD4, ADSS2, RAMAC, NUCKS1, ATP6V1G1, GRHPR, CMPK1, EIF3C, CCDC117, RNF113A, ACBD7, SEC23B, IFT43, SGTA, TUBB4A, DPYSL3, PNPT1, YTHDF2, EEF1A1, PEX14, HDGF, EIF3M, CCDC124, HPCAL1, ANP32E, TERF2IP, ECH1, GSPT1, RAN, FLNC, SFPQ, TMOD3, VIM, CAST, EIF2S2, OSTM1, RNASET2, UBQLN1, SLC1A5, PDLIM2, TIMM8A, KPNA2, H2AC4, AAMP, TPI1, PSMB6, MRPL12, COX4I1, MCM2, ERICH5, FNBP1L, PABIR1, RWDD1, PHAX, CDKN2C, PACSIN3, ST13, RPLP2, BOLA2, OTUB1, GSKIP, SEC61B, ARF5, MRPL17, SCOC, USO1, GRWD1, TMEM101, SGTB, HNRNPAB, UBAC1, COMTD1, NME1, MAT2A, PPP1R2, NDUFA2, PUM1, TPM4, TPT1, GNG10, SKIC8, KRT10, RPL30, CNBP, C1QBP, GLRX5, CPNE3, IPO5, LETM1, RPL13, CASC3, ARHGEF12, AK3, CNN3, GID8, LIMA1, RUVBL1, ARL3, ZFYVE16, NDUFV3, PREP, MATR3, MAPK1IP1L, ATXN7L3B, UBE2S, EIF4H, TSC22D4, MCRIP1, GSTP1, API5, CD99, ALG13, STOML2, HSD17B4, HDLBP, COX6B1, GINS2, MED29, GMFB, MRPL54, SND1, SELENOF, ARF1, ZRANB2, LSM6, SRI, CDC37, BCL2L12, MAP2K2, CBR3, TNFRSF10B, PSMA5, CTTN, DSG2, TOMM70, BRK1, LUC7L2, CAPN2, PPP3R1, DNTTIP2, VDAC2, HSPBP1, NADK2, MDC1, SRSF11, TXN, COASY, HNRNPR, CHP1, TUBB3, NHERF1, PEBP1, CUEDC1, EPN1, KHSRP, PPP2R1A, UBL7, TOMM34, RBM8A, INIP, UQCRC1, YWHAZ, RPS27, GART, PEX19, GLUD1, GAA, RPSA, LDHB, GFER, EIF2S1, EIF3F, MED4, RCN2, GMEB1, PHF23, GNG5, PDHA1, SOD1, SRP72, TPP2, FGR, NDUFAF3, EIF4EBP2, THOP1, PTK7, YAP1, SNAPIN, HADH, TXNDC17, PFAS, RAB5C, ACLY, LSM1, CCDC43, DNAJC9, PSMC6, ABCD3, DDX17, DRAP1, ANXA7, HLA-C, NDE1, LASP1, URI1, HMGB2, BAX, CCS, HYPK, SCRN1, GLG1, MRFAP1, KRT9, PSME3IP1, ATOX1, KRT77, COX19, OSTF1, DLD, COMT, CEP43, PFDN6, C1orf198, TUBB8, SH3GL1, RANBP1, NPM3, PSMA1, YIPF5, LIG1, ERCC6, PRCC, RPS28, ADK, DLST, RPLP0, SIKE1, CS, MTFR1L, MCM3, SRSF2, RPS12, LDHA, CSTF2T, PAF1, NUDT5, RRP15, CHMP5, RAB5B, CIAPIN1, ALDH7A1, RGS10, TXNL1, SNAP29, PIN1, HSD17B12, IDI1, IRGQ, ESD, MAPT, LPP, TSC22D1, GINS3, BABAM1, HNRNPH3, PLIN3, TPD52, UQCRB, HSPA2, CLPP, PCBP3, PPP1CC, NOTCH2, YARS2, ENY2, HSDL2, CPPED1, PSMA7, DDB1, RPS14, LZIC, MTCH2, NAV3, NDUFS8, ZC3H4, ABRACL, CETN2, ME2, TIMM44, THOC3, GON7, FOXJ3, EDARADD, ALDH2, UROD, SEC22B, DBI, FKBP1A, HDHD5, ATP5MK, TIMM9, JPT1, LRRC1, TK1, SLC25A24, EIF3K, TXNDC15, M6PR, ATP5F1A, TCEAL3, UMPS, NRBF2, EPB41, GORASP2, BAG2, NUP50, HSD17B8, RPN1, IDH2, SLC7A6OS, LTV1, TRAP1, MTPN, BBC3, GSTK1, MYH9, PFDN5, CCT5, PSMB3, ACTB, SNX6, CHMP4B, DNAJC8, MED30, DAZAP2, STK26, SEC23A, PDHB, ACTR3, NOPCHAP1, GNB2, SSR1, MMAB, RO60, PDIA4, FKBP4, PODXL2, TBC1D13, SMNDC1, STX12, TRIM28, IFT27, BZW2, UBE2O, TPM3, CIAO2B, TBCB, DNAJC7, PSMD13, DAZAP1, IMPDH2, STAM, ATP6V1B2, ARMC10, AAMDC, MLF2, FKBP8, EFTUD2, HPRT1, NCS1, HSPA9, ARL2BP, CASP3, STX16, ALDH16A1, STX10, ECI1, KRT76, LAMTOR1, YWHAB, NDUFAB1, MCM6, TNFRSF10A, NDUFV1, CCT6A, RPL4, LSM3, HNRNPDL, BAD, SCLY, AKT1S1, ELOC, NRDC, SEC13, TACC3, UCHL1, RTN4, RPS21, BAG1, CAAP1, CCDC85C, COXFA4, CACYBP, MAPRE1, PRKAR2A, TIMM50, BCCIP, UNC45A, HCFC1, SRSF5, PAG1, EXOSC6, HSPD1, HCCS, RPS2, PYURF, DENR, MRPL41, PTGES3, TUBA3E, RAD23B, LGMN, NASP, H1-3, RABL6, MARCKS, PRDX2, RBM4, PARP1, NDUFA12, PGRMC2, GINS4, EIF1AY, DTNBP1, FLNB, STK24, BANF1, CSTF2, PABIR2, MOB1B, KRT8, VSNL1, EIF3J, DCTPP1, KRT6B, ARPC4, DPYSL5, CAPZA2, TFG, MACROD1, PCMT1, FXN, AFDN, PPP1R11, ACAA2, CTSB, PFN2, PFDN1, RPL12, ADRM1, QTRT2, GTF2H5, PDRG1, ENSA, CBX1, KRT2, PPP1R14B, MIER1, PRRC2C, HADHB, ARCN1, PSMB4, IAH1, RBBP7, SF3B3, FADD, HSP90AB1, DHX15, PPP5C, TIPRL, PPP4R2, YWHAH, HNRNPU, ACO2, NANS, NDUFA10, PTMA, SYNCRIP, CSTB, CSE1L, EWSR1, C12orf57, SAFB, DBN1, GRN, TCOF1, RAB11FIP1, TUBB2A, SF3B5, GRPEL1, COX5B, EFHD2, FUBP3, DIS3, RTRAF, MEA1, HSP90AA1, SF3A3, DHH, APIP, LMNB1, RNF181, GPD1L, PGD, LRRC59, EIF3L, ARFIP1, CFAP36, ZNF185, VAPB, LAMTOR5, KIF5B, TCEAL4, TYMS, SPAG7, THTPA, LNPEP, UBL4A, LYPLA1, STX6, UCHL3, LACTB2, PIH1D1, SDHAF2, APEX1, HIRIP3, MSRB2, LUC7L3, MTX1, LYSMD1, KCTD5, PSMD9, MYL12B, SPC25, ISY1, MTURN, IGF1R, HTRA3, ALDOC, SNU13, SLC25A6, LRPPRC, YAF2, RPS25, FUBP1, RRM2, LAP3, UBE2M, UBE2N, EPDR1, CAPNS1, HSPA1L, KRT1, ZNF830, USP14, MYCBP, LBH, A2M, MZT2B, GMPS, S100A10, ACBD6, DLGAP4, GATC, WASHC2A, ACTG2, RANGRF, CAD, PYM1, CAPZB, CALU, PSMB5, TOM1, ALYREF, ACTN1, DNAJB12, ELAVL1, HFE, EIF1, PCNA, PMPCA, ALAD, PFDN2, SRP14, SLK, RANGAP1, CCDC6, DNAJB11, P4HB, KLC3, FAH, BLOC1S5, MTREX, BET1, CBX3, CCDC12, CZIB, YWHAE, RNPS1, NFASC, CBX5, RPL18, SVIP, KPNB1, PRDX3, ATP5PO, AKR7A2, RPRD1A, GLCCI1, HNRNPH1, NUP62, UBXN7, PJA2, PTMS, TOR1AIP2, FUS, RPS16, PLXNB2, CDK4, STK25, GGH, PRMT1, MTX2, C1orf50, NDUFS6, PPDPF, RCN1, PBDC1, TUBA1A, ARPIN, CRTC1, POLR2I, CHCHD1, CAT, PSMA3, SFXN1, RPS18, RAB14, FAS, COPB1, C12orf43, PSMD12, SERPINB6, CYB5B, GTPBP1, JPT2, HMGCS1, BORCS6, DDX5, CD58, WDR44, GBE1, UBE2R2, CHMP1A, SERBP1, TMPO, RPL7, NACA, COMMD8, SNRPC, PPIF, CABP1, CANX, HNRNPA1, BSDC1, SNRPA1, UCHL5, VPS35, PRPS1, NDUFS3, CCDC50, BLVRA, NAP1L4, YWHAQ, PHF3, HADHA, TARBP2, DRG1, CCT4, CTPS1, MPHOSPH6, PFN1, ATP5F1C, DYNLRB1, MAT2B, CALM1, PBXIP1, SRSF1, PSMC5, SDHB, PALM2AKAP2, MZT2A, DDX3X, NUBP2, H1-4, TPBG, PKM, ALDH1B1, SEC61G, RBM3, OGFR, CRKL, TIMM8B, TNFAIP8, PABPC1, SNRPE, GPKOW, SNRPD3, SAAL1, ACOX1, PFDN4, CD2BP2, HSBP1, PSMD11, RTN1, HM13, APEH, MAP7, PPP2CB, EPRS1, TRIAP1, MBD3, HSPA4, PDCD6, GYG1, PSMD1, RPS15, HDDC3, RAB35, PTPA, BAK1, SAP30BP, STUB1, EIF4A1, MCM5, SPART, NUCB2, ERP44, HSD17B10, NUBP1, NHP2, TUBB6, PIN4, CHCHD4, LONP1, ZFAND4, NARS1, SGSH, BOD1, MARCKSL1, PPID, VBP1, CPOX, SCHIP1, CNOT12, PFKP, GLIPR2, BASP1, UBE2L3, POLR2D, PEF1, RCC2, PSMA2, PRMT5, USP7, EPB41L3, OGA, CDV3, HNRNPM, NDUFAF4, ECHS1, MED22, GLMN, COA7, CNN2, CIRBP, COLEC12, SCP2, LOC102724594, PSMB2, ATP2A2, PDCD5, ANAPC16, VDAC3, WBP2, REXO2, NUDCD2, SUMO3, COQ7, EEF1D, DNAJC13, LTO1, RPL18A, TRMT112, KRT5, RAP1B, ZNF207, UBAP2, RRM1, RPS7, PSMA4, POLR3G, TIPIN, YBX1, GSR, ACTA1, PAIP2B, DCTN2, FHL3, ACTG1, ANXA11, MRPL50, SLC39A6, C19orf25, MTAP, UBB, LIN7C, FOXJ2, SDF4, UBQLN4, SSU72, SNRPA, SKA3, PPM1B, CHCHD3, PAXX, SLC16A1, HBD, DDT, TUBA1B, PRDX6, EML4, CAPN1, UBAP2L, PAFAH1B1, HNRNPC, CAPRIN1, LBR, SDHA, SOX17, FLNA, RPLP1, CCT8, DYNC1LI2, NUFIP2, GNG7, TPM1, FSCN1, SELENOM, PPP2R2A, FAM114A2, SNRPD1, NRF1, XRCC5, HSPH1, SARNP, SPC24, ATP5F1D, RPS8, PHPT1, S100A11, RPA1, PTBP1, FOXO3, HLA-A, EIF1AD, NPEPPS, LIN7A, DDI2, USP5, TOR1AIP1, AMD1, MLLT11, TCEAL1, VCP, GTF2A1, AP3S1, TKT, GAP43, NTMT1, CKAP4, HSPA6, OSTC, AKR1B1, SSB, GAB1, CUL4B, PCBP2, GSPT2, DEK, TXNDC12, CNPY3, TMSB10, FAM107B, SS18, WASF2, PCBP1, SNRPD2, CLEC16A, PSMC1, DNASE2, SLC39A10, USF2, PSIP1, MTDH, LRP1, LAMTOR2, NPM1, RAD23A, POLE3, HMGB3, H1-10, RAP1GDS1, UBE2G2, EPB41L2, RPL10, RPRD1B, PLS3, POMP, RPL9, SLC25A13, NSUN2, PPP2R5E, UQCRH, GSTM2, CD99L2, PDAP1, CWC15, NRGN, HLA-G, LAMTOR3, MAP4, PGRMC1, BNIP3, HOOK3, VPS25, CAP1, KRT6A, PSMD2, CPSF6, EIF4EBP1, POLD3, SLC25A3, CD63, UBAP1, DPY30, DUT, TXNDC5, GPX1, ZNF428, PHGDH, UFM1, RPL23, VGLL4, SEC24B, HEMK2, PAGR1, RPL11, GNG4, NHERF2, PEPD, SDE2, ARK2N, ATP5F1B, GTF3C6, PPM1G, SNX1, C1orf52, PSMC3, RPS19, TUFM, EHMT2, ACTC1, RACK1, CFL1, LSM5, ATXN10, UTP18, SH3BP5L, ITPA, LPCAT1, NENF, POLR1G, TNRC6B, VPS4A, UBA2, RBBP4, SF3B2, VDAC1, PSME2, DFFA, SYPL1, RPS3, FECH, HSF1, SMC3, AKAP12, PSAP, PEG10, CISD2, KRT4, SNAP23, OXSM, HEXIM1, STRAP, KRT7, AK1, CDKN2A, PPA1, CMC1, CCT2, GLUL, NME2, TBCE, MXRA7, HMOX2, TIMM13, SYAP1, BID, IARS2, GMNN, VAMP3, MDH2, MRPS23, PEA15, BLOC1S3, GATD3, PSMD4, PHB1, DLAT, PRDX5, SF1, BLOC1S1, LGALS1, NDUFS4, RBMXL1, MAPK1, PDCD6IP, EDF1, TXNRD1, RIMOC1, AHCY, ARL6IP4, DNAJA1, CFDP1, KRT3, PRRC2A, COX17, ARPC1A, PMF1, EIF1B, PSME1, ZPR1, MFAP1, H1-2, TLN1, SRP9, SRSF7, GOT2, COPS3, IKBKG, ATP6V1E1, ACAT1, KPNA5, BTF3, RNH1, SLC25A5, ITGB1, SLC7A1, MBLAC2, PSME3, AFG3L2, SURF4, RPL22, CLNS1A, PAIP1, GTF2F1, RPS5, COPRS, TOMM20, NDUFS2, C1orf122, TARS1, ABCF1, RPIA, PRDX1, IPO4, TUBB4B, ABCE1, PSMA6, NUCLEOLIN, DDRGK1, TIMCC, ERP29, ENO1, PPME1, MCCC2, G6PD, SRPRB, LRPAP1, PTPN18, ISCA2, SH3GLB2, CCT7, GLO1, SSBP1, DOHH, FLYWCH2, DNAJC17, PDIA6, SRA1, PDE6C, CCT3, BOLA1, CDC42EP4, OXLD1, HMGA2, HLA-B, ACTN4
